Paper: PMC6775530
Gene lists read by software from the paper's tables and supplementary files (Rummagene). Names were converted to human gene symbols, whatever the organism studied; row order is not kept.

Column: jcav10p4961s2.xlsx-Table_S3-Table_S3_Module_classification_of_DEGs
Caption: Supplementary tables  Click here for additional data file
Genes (507): PGA3, SPATA31A1, MYOT, DCAF8L1, ITIH3, GPR21, IL1RAPL1, GABRA6, XIRP2, MYL1, MOG, FMR1NB, A4GNT, RXFP1, IGFN1, ACP3, OBP2A, CDH1, TCL1A, SLC17A4, KRTAP1-1, APOA1, CALB2, H2AB1, CT47B1, WFDC6, DRD5, BPIFB1, NTSR1, UGT2B7, BMP10, TUBA3C, CLDN18, ITLN1, PGC, FAM9A, F9, PDX1, ANKRD34C, SLC26A3, MS4A10, SLC5A8, DCAF4L2, OSTN, NPAS4, SMIM31, ART1, KBTBD13, ERN2, SOST, SPRR1A, LYPD2, RBP2, SBSN, OR52E8, KRTAP13-4, SLC22A6, MYBPC1, IL17C, OR7D4, MYO18B, GABRA4, GRM1, SLC27A6, TRPM8, ARL14EPL, PNMA5, PMP2, DGKK, AGR2, KLK6, TRIM40, TMEM238L, CHI3L1, KRT6B, NANOG, NPPB, ATP2A1, BGLAP, GKN1, PLA2G10, KRT34, TDRD1, PAX2, EPGN, ABRA, CDRT15L2, TFF1, CA3, PAH, LMOD1, GLP2R, PTPN5, LYLDT1, WFDC1, LTF, FGF4, SERPINA6, SLC18A2, TNNC1, TBX22, RHEX, HELT, PDCL2, TPH2, PRLH, TNNT3, NR0B1, GKN2, VWA3B, SERPINA7, C1orf105, GRIN1, CRH, CLEC2A, PROZ, NMRK2, CSAG2, STMN2, C2CD4A, AWAT2, OR4D10, KRT6A, FBXO40, GATA4, MYLK, MYBPC2, CASQ2, COL28A1, ACTA1, NIPAL4, BCAS1, PRL, FCAMR, PRLHR, PPP1R27, ADAD1, PIWIL3, TAC3, ALKAL1, TCAP, PRB2, KRTAP2-3, FOXI1, MUSTN1, GPR37L1, TFAP2D, CCKBR, SERPINI2, OR2Y1, ANGPTL7, UGT2B15, APOF, PTH1R, GATA1, HCN4, DNTT, TRPV6, FAM9B, COX6A2, SPRR1B, OLFM3, OVOL3, PROKR2, TNNC2, HRH3, KRT37, KRTAP1-5, NR5A1, SERPINA11, UGT2B11, GSC2, RFPL1, ALPI, PANX3, SPHKAP, LMNTD1, KRT27, CSN1S1, CACNA1S, CKM, AHSP, SACK1B, RPRML, GBX2, DCX, MYH1, XAGE3, POU3F4, KRT77, SYT10, LHX3, MB, CCL19, FBP2, SPANXB1, IGF2BP1, ASB10, IRX4, SOHLH1, GMNC, CASQ1, EPPIN, GPM6A, PRR32, GSG1L, IFITM5, SBK2, RFX6, CTSG, TNNI3, AGBL1, TRIM67, PLA2G4F, RD3, PPP1R12B, BARHL1, KLK5, CRIPTO, KCNJ6, DUOXA2, CLDN19, FER1L5, PMEL, C1orf87, PRDM9, TFF2, MUC17, C4BPA, KRT38, C1orf141, PRSS2, PSG9, KRT24, B3GNT6, DMBT1, TNP1, SMR3B, SOX3, CTXN3, SERPINA12, FAIM2, CTNND2, REG3A, AWAT1, MAEL, SPMAP2, FREM3, SLC45A2, NEB, DMRTA2, AMPD1, NRAP, P2RX3, NKX6-2, MYL7, CFC1, PRB1, TCEAL6, MMP7, SHISAL2B, RPL3L, PSG5, KNG1, ODAM, PRDM7, PRSS1, RP1, ACTL8, LMOD2, PSG6, DPPA3, SPANXC, SLC17A6, APOA4, NWD1, NPY4R, CTRB2, CST1, AMHR2, MUCL3, PNMA6F, RAX, CNR1, PAGE4, FFAR1, PCARE, ETV4, SMCP, RNF223, RHCG, LEFTY1, ABCC12, S100A2, SFTPB, TYR, FTHL17, CACNG3, CPA3, TAFA3, INSL4, TNNT2, SI, ADCYAP1, S100P, SLC36A2, CHIT1, SCN7A, MYOZ1, TNNI1, MMP9, TECRL, FEZF2, LGALS9B, PNOC, CRP, ENTHD1, CMA1, ITIH2, MRLN, MORN5, HOXD12, STOML3, KRT78, NPHS1, OTOR, CSN3, CPLX2, TRIM49B, TPSAB1, LPAR3, BNC1, MYL2, AGTR2, PLA2G1B, ANTXRL, AHSG, LDB3, DCDC2, PLAC8, RAB44, TM4SF20, ADGRG7, CLC, APOBEC2, BRS3, PAX5, SFTPA2, CR2, NEUROD4, PTCHD1, NETO1, DCD, FSD2, FOXR2, PPY, ACOT6, ELSPBP1, FHL5, FAM135B, ADCY5, MYH7, NRG3, HDC, KRT20, LCE2A, HTR1B, REG1A, LGALS7, CWH43, TBR1, MAGEA10, NGB, ADAMTS8, KRT32, RHBG, ACP5, MUC6, NKAIN3, OLFM4, CXCL17, ITLN2, KLHL1, GATA2, MUC5AC, UCN3, INHA, AKAP4, TPSB2, SFTPA1, C10orf71, GFAP, OR4N2, KRT74, PPP1R2C, TPSD1, PCP4L1, CLPS, LIPF, LMAN1L, ADGB, LMO1, HJV, TYRP1, SLC7A3, KLK10, CDX2, KCTD4, TRPM1, AP1M2, FETUB, SERPINA4, AVP, SCGB2A1, CPNE6, VGF, GNAT3, KRT25, IRS4, NR1H4, CD177, KRT1, TMEM207, NCR2, PSMA8, DUSP29, AOC3, ARHGAP36, UMOD, GSX1, LY6K, PCP4, AKAIN1, MYO1H, HHATL, GDA, SYT8, EPPK1, CLPSL1, MYH2, RAX2, CTSE, SSTR3, ENAM, ID1, CCDC63, MAS1L, DLGAP2, DUOX2, TTN, PGPEP1L, SACK1C, CELF3, OTOL1, FUT9, MYH11, CACNG5, SPX, AMTN, FGFBP1, CCDC60, SCG3, GFI1B, TNR, KRT6C, MLANA, CLDN3, IQCJ, RASL12, HAND1, HCRTR2, MPZ, ITGA8, AQP10, ANHX, RPE65, HRG, MEP1A, FRG2C, MSMB, KRT9, MUC21, PRIMA1, FABP1, PRUNE2, LGALS9C, NANOGNB, ALDH1L1, DMRT1, WNT7A, RTBDN, KRT79, TRIM54, ADARB2, CD22, ASB15, P2RX1, TMEM252, KCNK9, CFAP47, SERPINB7, RGS21, GPR17, NCAN, MTTP, FOSL1, PNLDC1

Column: jcav10p4961s2.xlsx-Table_S4-Table_S4_Weighted_co-expression_coefficient_of_DEGs
Caption: Supplementary tables  Click here for additional data file
Genes (222): TCAP, RHBG, ERN2, NANOGNB, NMRK2, CASQ1, CXCL17, UGT2B15, SFTPB, KRT25, MYL2, SYT8, SPRR1B, TNNC1, CKM, LMOD2, CTRB2, SSTR3, GPR37L1, CCDC63, FOXR2, SI, PTH1R, NEB, ACTA1, H2AB1, KRT6C, CR2, HCRTR2, TNNT2, RAB44, KRT1, IRX4, KCNK9, DCD, PRLHR, OR2Y1, HAND1, SACK1B, MUC5AC, RAX, MAS1L, PAX5, NANOG, MB, AMHR2, CLEC2A, TPSAB1, TUBA3C, TPSB2, NCR2, MLANA, GATA1, CACNA1S, TYRP1, LIPF, SLC22A6, GKN1, DCDC2, CMA1, APOF, MUCL3, MEP1A, AMPD1, ARHGAP36, KRTAP1-1, APOBEC2, MYBPC2, TAC3, NCAN, CT47B1, KLK10, LMAN1L, LTF, SLC45A2, ADAD1, FGFBP1, TRIM67, SHISAL2B, ABRA, LEFTY1, MSMB, PGA3, OVOL3, TNNI1, ART1, NRAP, ACP3, C10orf71, RHEX, COL28A1, IL17C, GKN2, NKX6-2, TFF2, CPA3, TRPV6, CPLX2, FSD2, CA3, TTN, NRG3, OR4D10, SLC26A3, FTHL17, ITIH2, ATP2A1, OR52E8, AMTN, BGLAP, BPIFB1, PPY, MYH2, OTOL1, TRPM1, TRIM54, MYL7, SLC36A2, OLFM4, KRT24, PGC, ADCYAP1, FCAMR, GSC2, RHCG, DLGAP2, HDC, OR7D4, DUSP29, APOA4, MUC17, CTSE, KRT77, RD3, RPL3L, ALPI, MYH1, KRT37, DNTT, SERPINA4, ID1, AP1M2, XIRP2, MYO1H, TNNI3, GFAP, DMRT1, B3GNT6, INHA, CTSG, UCN3, TCL1A, KRT34, HRH3, CRIPTO, MYBPC1, PRB2, TPSD1, DPPA3, ACP5, BNC1, KLK5, MUC6, GABRA6, CLDN3, COX6A2, SCG3, NR5A1, ETV4, REG1A, KRT6A, KRT20, RFX6, MYH7, MS4A10, NPPB, LDB3, AGR2, ARL14EPL, MYOZ1, FFAR1, ASB15, PRSS1, ITLN1, MUSTN1, VGF, FOXI1, MAEL, RBP2, S100P, KNG1, ODAM, TMEM238L, FMR1NB, DCAF4L2, TYR, SPX, SFTPA1, TNNC2, HJV, KRT79, KRT32, CLDN18, MAGEA10, PRLH, CRH, GATA2, TFF1, TNR, MYOT, KRT27, PIWIL3, GATA4, FBXO40, FEZF2, PDCL2, MPZ, PLA2G1B, SLC18A2, ADARB2, PRSS2, A4GNT

Column: jcav10p4961s2.xlsx-Table_S4-Unnamed_1
Caption: Supplementary tables  Click here for additional data file
Genes (225): HRH3, HAND1, AGR2, LHX3, BMP10, SFTPA1, NANOGNB, NCAN, SLC45A2, LYPD2, TYR, A4GNT, TRIM49B, KRT74, GATA4, TMEM238L, KRT34, CACNA1S, CFC1, KRT27, SERPINA4, NRAP, FFAR1, HDC, FSD2, FTHL17, KRT79, ATP2A1, REG3A, CCL19, LGALS7, TFF1, SOHLH1, KLK10, MSMB, PDCL2, PIWIL3, CST1, PRIMA1, RGS21, MEP1A, MYL7, TNNC2, TRIM67, COX6A2, MYH2, ALPI, CLPS, CPA3, KRT20, NRG3, AMTN, KRT6B, PRLHR, S100P, GKN2, SPRR1B, RD3, XAGE3, SFTPA2, CASQ1, TNNI3, RHEX, NPHS1, PPY, FBP2, SLC36A2, DPPA3, GKN1, ODAM, DNTT, SPRR1A, POU3F4, FAM9A, TNR, MUC17, PTH1R, CRIPTO, FREM3, PCARE, HJV, GATA2, CRH, KLK5, MS4A10, TNNT2, C1orf87, PAX2, NR5A1, ITLN1, RBP2, NEUROD4, CA3, TRIM40, OR7D4, SMCP, MYBPC1, H2AB1, PRSS2, ASB15, MUC5AC, PAX5, TRPM1, NPPB, MYH7, AMPD1, BNC1, REG1A, APOA4, FGFBP1, CLEC2A, AP1M2, LDB3, FMR1NB, MB, CKM, SPMAP2, F9, MYL2, INHA, LIPF, KRT1, CTRB2, APOF, PTPN5, XIRP2, TNNC1, MUC6, RAB44, KRT78, MYOZ1, KRT25, MUCL3, RHBG, CPLX2, DMRT1, SACK1B, CLDN18, CSN1S1, TNNI1, MYH1, RAX, TPSB2, CT47B1, BPIFB1, ELSPBP1, TFF2, CTSE, MYOT, PLA2G1B, B3GNT6, RHCG, OLFM4, SSTR3, PGA3, KRT37, PDX1, TRIM54, TPSD1, SLC18A2, CLDN19, FABP1, GFAP, MAS1L, SLC26A3, OR4N2, NEB, LMAN1L, TTN, UMOD, CXCL17, CTSG, KRT32, STOML3, SCG3, SPATA31A1, SI, KLK6, DMBT1, SPX, PSG9, PRSS1, ART1, GSC2, HCRTR2, CSAG2, C10orf71, MAGEA10, RPL3L, NANOG, MYL1, UGT2B15, DUSP29, TPSAB1, MMP7, ETV4, PNMA6F, FBXO40, C4BPA, KRTAP1-1, LMOD2, TCL1A, KCNJ6, CR2, APOBEC2, AHSP, MUSTN1, CMA1, IRX4, FOXR2, ID1, DLGAP2, MYBPC2, SYT8, KRT6C, LTF, PRDM7, UCN3, MMP9, AMHR2, ERN2, FRG2C, GATA1, ADAD1, S100A2
